Paper: PMC5927328 (part 1 of 5)
Gene lists read by software from the paper's tables and supplementary files (Rummagene). Names were converted to human gene symbols, whatever the organism studied; row order is not kept.

Column: NIHMS77085-supplement-Table_S4.xlsx-Table_S4A_LPS_induced_genes_GO-Unnamed_1
Caption: were involved in immune response, whereas LPS-delayed genes were generally differentiation associated (Figure 1E; **Table S4**)
Genes (377): TNFRSF4, C5, DUSP16, CLEC2D, SOD2, CRIM1, SLC22A1, IL18R1, EXT1, SMPDL3A, FGF13, IL7R, ACSL1, DNAJC3, FH, IL23A, IL15RA, CCL23, NR5A2, SYNPO2, ABTB2, DUSP8, AK4, INHBA, CDKN2A, CXCL2, SLFN5, G0S2, GADD45B, FJX1, FERMT2, HES4, TNFSF13B, RIN2, BCL2L1, PLA2G12A, TNFSF9, GRAMD1A, SLC35G1, TFPI2, SESTD1, TRAF1, STK26, F8, CCL4, ABCA6, EHD1, FRMD7, CDK1, PELI1, ZBTB10, COXFA4L3, LCP2, TRIB2, IFI44L, ELOVL7, C11orf96, GSDME, CXCL8, SLC12A7, RHCG, CLEC12A, PARP14, DUSP5, CXCL10, WTAP, KCNJ2, PPP4R4, IL18, EBF1, IRAK2, IER3, BATF, KCNA3, GPR132, RND1, LRIG1, WNT5B, MFSD2A, PLSCR1, PNRC1, PML, DENND4A, TNIP3, NFKBIZ, BASP1, GBP2, CFLAR, NOCT, ORAI1, ACOD1, CYB5D1, HEY1, PKIG, SLC7A7, F3, SAMD9L, DTX3L, OPTN, CCNA1, ZC3HAV1, SAMTOR, SPX, LSS, OR2B11, C5orf58, PILRA, STX11, HDAC9, CCL20, GCKR, GBP3, MSANTD3, SCN1B, COBLL1, EIF2AK2, HS3ST3B1, CD80, HRH1, DEPP1, HERC5, RIGI, TNFSF10, SNN, RNF213, CD83, CXCL11, PRR16, PMAIP1, IFI44, CMPK2, DENND5A, SLC7A5, KANK1, TP53BP2, DDX60, GPX3, ITGB8, PFKFB3, TNFAIP6, PLAC8, ENPP2, NID1, ZC3H12A, DCUN1D3, PLD1, NKX3-1, PTGS2, LAMP3, SNX10, PPP3CC, CD69, SLAMF1, ISG20, DRAM1, C2CD4A, UBE2L6, CXCL3, OAS3, ARL5B, KMO, RTP4, IDO1, RAP2C, NFKB2, LIMK2, TIFA, CCL4L2, EIF1B, CCL5, IFIT2, MX2, ISG15, TNFAIP3, FAM186B, PTGDR, WNT5A, IL7, PLSCR2, XCR1, BIRC3, FLT1, PDE4B, SFR1, SIAH2, CCL15, PIM2, IL1A, DYRK3, AMIGO2, CCRL2, PTX3, SERPINE2, FEZ1, TRIM36, NBN, TMEM88, SP110, IL1B, MGLL, MTHFS, CASP5, RFFL, NINJ1, TRIP10, SERPINB7, SLAMF7, ALDH1A2, TULP2, MARCKS, CD48, CPM, NANOGP8, IFIH1, PLK2, TNFSF15, PTGER4, NIPA1, HECW2, NEDD4L, TNFRSF9, NFKBIA, SAMD9, PARP9, SOCS3, ADORA2A, ETV3L, NEU4, DNAAF1, CCL3, PLEKHM3, IL10, PRDM8, SLC30A4, LTA, IFIT5, SRSF12, CCL1, TAF1C, STAT1, CCL3L1, NCR3LG1, NFKB1, ZHX2, CENPU, P2RY6, NR4A3, PLGRKT, MAP3K5, BCL2A1, FSD1L, RAB33A, GPR141, CD38, TNFAIP2, SERPINB2, CSF3, NRP2, OASL, MCOLN2, FNIP2, RASGRP1, CCR7, RSAD2, MT2A, DHX58, MAOA, GBP5, TPD52, AIM2, MX1, GFPT2, IL27, SH2D3A, NIBAN1, TNFAIP8, C1QTNF1, TRAF4, SUCNR1, CCL19, CLEC12B, STAT5A, MRPL52, EBI3, CD274, CCDC198, SGPP2, MMP14, CSF2, IL2RA, AGPAT4, RIPK2, SLC39A8, SOCS1, EDN1, ZFX, STAT4, PSTPIP2, PPM1K, SLC9B2, NDP, MYO1D, CCL3L3, SERPINB9, CLIC4, MAP3K4, C12orf75, EPSTI1, OAS2, PIM1, EZH2, SLC2A6, COL24A1, CD55, TBC1D9, TNF, C2CD4B, MPZL1, GBP1, SLCO4A1, PIGV, GCNT4, CSRP2, HCAR3, TSLP, HCAR2, HHLA2, AMPD3, XAF1, GNG2, GBP4, MFHAS1, IL15, ITGA1, RNF144B, TBC1D30, UXS1, PDSS1, MAMLD1, CRLF2, USP18, CCL4L1, TRAF3IP2, IL19, HERC6, LENG9, IFIT3, H3C11, RAPGEF2, CDKN2B, C3orf52, HEATR4, CFB, IL12B, HIVEP2, GCH1, OAS1, GADD45A, IFI27, CXCL1, CD40, GIMAP5, SERPINA1, ATP2B1, SLCO1A2, SAV1, ALPK1, FGF2, ST3GAL4, IL36G, SERPINB1, CLGN, TJP1, CYB5R2, UPB1, PI4K2B, AQP9

Column: NIHMS77085-supplement-Table_S4.xlsx-Table_S4A_LPS_induced_genes_GO-Unnamed_2
Caption: were involved in immune response, whereas LPS-delayed genes were generally differentiation associated (Figure 1E; **Table S4**)
Genes (642): IL1RAP, CHI3L2, COXFA4L3, NDST1, THBS1, ENPP4, SLC25A37, NRIP3, SLC16A10, ADGRE3, STEAP3, PPP1R15A, S100A12, IL1A, NR3C1, BST1, ACOD1, TMCC3, SCN1B, RUBCNL, RCAN3, SMS, CYP27B1, RAC2, ITGA5, TPST1, GK5, FAM124A, AFDN, MLKL, FBXO6, CMTM5, AMPD3, SH3PXD2B, CHST15, MYL12A, MET, DCUN1D3, TFPI2, BTG3, DYNLT4, ZSWIM4, RASAL3, SERPINB2, STK17A, PMP22, CD55, SLC30A4, NFKB2, APBB1, SERPINA1, C2CD4A, SRC, PRDM8, NFKBIZ, NTSR1, LILRB5, CCL20, ARFGAP3, SH3BP5, ADAM19, GCH1, TRAF3IP2, NRBP2, LIPN, TNFSF4, ADM, MAGED2, B3GNT2, TNFAIP3, ALOX5AP, RRAD, SLC7A11, CD93, CDKN2D, CXCL5, DUSP2, KCNMB1, IL24, AK4, PILRA, SLC2A6, LILRB2, PHC2, SESN2, MYO1G, SPHK1, KATNAL1, RGS16, SLC22A4, BID, DUSP16, RFTN1, LRRC25, DDX60L, LPIN1, SBNO2, AGO2, EPB41L3, ETV3, PAG1, MYO10, VAV3, PLP2, RIPOR2, RUNX3, PROCR, LONRF1, MAOA, MEFV, HIVEP2, ALOX15B, ABTB2, YRDC, CASP4, MANEAL, NBN, PSD3, EAF1, BMAL2, DNAJC6, S100A8, MCL1, MAP4K2, BAALC, PPP1R3B, RAB33A, CD40, LILRA5, MICALL1, TRPV2, KCNJ15, SPAG1, TCEAL9, SOD2, ST3GAL1, BCL2A1, GALNT6, STK36, HCAR3, MMP14, ACSL5, TUBB, LSS, CTSL, DGAT2, LACC1, FERMT2, CLEC5A, SPINK1, G0S2, FPR2, NINJ1, IDO1, DHRS3, CCL2, SASH1, PPP1R16B, ANTXR2, IL4I1, LAIR1, GPR68, LRIG1, UBE2S, CCR7, STX2, CD14, SCARF1, UAP1, DENND3, STK26, P3H3, RTN2, ITGB8, SLAMF1, CTSH, LYN, MED12L, CCDC50, AGPAT4, FFAR2, RGPD2, SOCS1, SNAI1, GRB10, GPR84, PPBP, CD59, LAIR2, MAD2L2, MMP7, ADORA2A, TRPM2, MYO1B, S1PR3, DOCK4, IL2RA, MFSD2A, C5orf15, ARL6, LTB4R, RASGRP1, TREM1, GK, FSCN1, SOCS2, SNX9, CD274, LTBP2, DDR1, IER3, HMGA2, NAMPT, SGPP2, LRG1, RARRES1, PKIG, PPP3CC, LRP8, RNF144B, TNIP2, LIF, MARCKS, HCAR2, HECW2, GBP5, SQOR, OCSTAMP, KLC2, ASB2, MXD1, GNA15, ERCC1, HEMGN, NOD2, DUSP4, ZC3H12A, INSIG1, CHSY1, SAMSN1, CXCL8, KREMEN1, PANX2, PPIF, CLEC17A, ELL, PLAT, FAH, EBF1, TXN, SEMA4D, LTBP1, PHLDA2, STON2, PTX3, MSANTD3, HYCC1, STK17B, EBI3, TGIF1, RAI14, TREML2, TRIB1, GRAP2, NDRG1, BATF, MTF1, WNT5A, CCL4L2, HRH1, SH3BGRL2, GBP1, PEX11G, LHFPL6, TNF, CDC42EP2, EREG, PTGES, CAVIN2, FGF2, FOSL2, TMEM158, PNMA1, SGMS1, HACD1, FLNB, SLFN5, CISH, TDRD9, CFAP58, KBTBD8, DUSP5, CD300C, PID1, SUCNR1, CD38, RILPL2, DDIT4, CCL19, EDN1, HSPA13, S100A2, ETV5, PNP, MAFG, HEY1, SLA, PFKFB3, CYSTM1, STX1A, MRPL52, METRNL, LCP2, EDEM2, CXCL6, CD48, CAPG, XKR8, BCL6, ACSL1, CALD1, PDE4B, SVIL, LPAR3, PLAC8, TIMP1, KCNN4, SLC3A2, PTGS2, DYSF, VNN2, IL10, ETS2, PIM2, OPTN, LRP10, AZIN1, IL12B, NBPF15, GYPC, PDCD5, SIGLEC14, ZBTB17, IRF4, PLXNB1, CD300E, MCOLN2, FCGR2A, CFB, SPP1, IRGQ, NLRP12, SDC4, UPP1, MICAL2, RABGEF1, LRRC32, VEGFA, ITM2A, SLC7A5, MARCO, LRP11, PLD1, CCM2L, KDM6B, NRP1, CASP5, ASAP2, JMJD6, IL3RA, SLC24A3, SOCS3, PIM1, GRAMD1A, MN1, ZEB1, SNX10, BASP1, IL18R1, CCND3, QSOX1, CDYL2, CXCL1, TRAF1, CHIC2, MEI1, LAT2, NEU4, CNBD1, ICAM1, MCTP2, PLSCR1, HRAS, HES4, TUBE1, KLF10, CSRP2, ELOVL7, MAPKAPK2, IRAK2, FLT1, BCL2L1, C2CD4B, ADGRG3, VDR, CCL4, MTHFS, IL7R, ACSL4, TRIM36, NLRC5, PLGRKT, SLC16A7, MAMLD1, HBEGF, PANX1, ITGAV, FCER1G, TRIB3, PDCD1LG2, ABHD17C, IL1B, RETN, AIG1, PLAUR, HLA-E, N4BP1, TLR2, ITPRIP, IL15RA, SELL, SPATA2L, FNDC3B, CSRNP1, ATP13A3, GCKR, PGS1, SMPDL3A, PLAU, CCL4L1, STING1, SLC11A1, OLR1, FPR1, RHEBL1, SERPINB1, CYB5R2, KYNU, TNFAIP8, PDGFB, EHD1, HES1, ACTN1, PSMA6, BHLHE40, P2RY2, GPX3, RNF175, EGF, ATP2C1, ETV3L, TRIP10, KIFC3, CRLF2, TLNRD1, GLIS3, DYRK3, ELL2, PLEKHN1, P4HA2, AQP9, IL23A, FJX1, PRR16, FIGNL1, HCK, C1QTNF1, SLC2A1, LAMP3, CSF3, PNPLA1, PDPN, SLC20A1, WDR35, TAMALIN, CFAP161, MICA, SPATA13, DENND5A, RFX8, CCL7, PDLIM7, STK24, FSD1L, MB21D2, TNIP1, SMOX, SERPINB7, ANKRD33B, TNIP3, CCL3L1, CCNE2, C11orf96, EXT1, FCAR, DSE, CRY1, EMILIN1, KIF21B, LIMK2, HIF1A, NDFIP2, CSF1, WTAP, SLC39A8, VCAN, F3, BCAT1, PLXNC1, MAP3K4, PLK3, CD226, GFOD2, ZG16B, OSM, MCEMP1, GADD45B, TMEM273, IL7, CTTN, TNFRSF12A, HPSE, DLL4, RIPK2, IRAK3, IL36G, UPB1, TNFAIP6, PDGFA, SOX5, FKBP1B, NKX3-1, CXCL3, C22orf23, CCNA1, OLIG2, NCR1, CKAP4, SH2D3A, TNFSF15, VASP, SLAMF7, SMIM3, CHI3L1, RHOH, SLCO4A1, C1orf21, SLC41A2, CSF2, ITGA1, IL19, INHBA, CEACAM4, TPM4, RHBDF2, KLF6, MT2A, LILRB4, CDC42EP3, DUSP6, ADAM8, TBC1D9, VLDLR, RAP2C, DUSP1, RALGDS, NFKBIA, CD80, JAM3, MYC, TNFRSF1B, C19orf38, IL15, TUBB2A, S100A9, GALNT3, SNX25, SRD5A1, VAV1, MMP9, NT5E, DNER, DESI1, IVNS1ABP, CXCL2, C5orf58, ARL13B, ARNT2, OLIG1, SLC2A3, STEAP1, ADA, NDP, CKB, RBM14-RBM4, STAT4, GPR132, LILRA3, SLC43A3, FGFRL1, RNF19B, AKR1C1, KANK1, GNG11, ECE1, P2RY6, NEFH, CFP, TMEM131L, SPMIP3, SLC7A7, BATF3, TOM1, MYADM, SLC4A8, GSDME, ARID3B, THBD, ATF4, LILRA6, CCL3, ANXA6, PF4V1, CCL23, BCAS1, SERPINB9, TGFA, ACVR1B, HS3ST3B1, SRGN, MSC, CCL1

Column: NIHMS77085-supplement-Table_S4.xlsx-Table_S4A_LPS_induced_genes_GO-Unnamed_3
Caption: were involved in immune response, whereas LPS-delayed genes were generally differentiation associated (Figure 1E; **Table S4**)
Genes (182): RETN, RNF175, MET, BANK1, SOD2, IER3, AIF1, IL1B, CXCL8, DDIT4, FJX1, PKIG, GAPT, RHOU, ASGR2, SERPINB7, CD244, CDH18, ARMC3, SH3PXD2B, THBS1, ANKHD1-EIF4EBP3, FSTL1, RNF144B, TNFSF10, MS4A7, HEY1, PGGHG, SAMSN1, VMO1, SAMTOR, ADORA3, VNN2, PFKFB3, ACOD1, DRC10, MECOM, KIF6, CASP5, CXCR4, EPSTI1, MAP3K8, NAMPT, ABHD17C, ADA, CMTM1, CCL4, IDO1, GFPT2, BACC1, S100A8, EPB41L3, LINGO3, HECW2, FRAT1, EPGN, MCOLN2, CEACAM4, FAM178B, KCNJ15, PTGER4, CCL23, PID1, SMPDL3A, CD300E, PTGES, SERPINB2, DUSP4, CD93, SOCS3, P2RY8, C3AR1, CXCL3, ZDHHC23, CRIM1, CCM2L, AFF2, SORL1, ADGRE3, HES4, ADORA2A, HS3ST3B1, HIF1A, MMP14, CD38, PPP1R27, LIPN, ITGB8, CES1, KHDRBS3, CCL19, SGPP2, FPR2, BBC3, ABCA1, OLFML2B, SLCO1A2, RAB27B, EGLN3, IRAK3, RNF19B, OLIG2, TREM1, MCTP2, ABTB3, MYO1G, KCNK7, DENND2C, ICAM3, SLC2A6, LACC1, ALOX5, SIRPB2, SMARCD3, HIVEP2, IL1A, SLC13A4, ITGA1, ACSM2A, CXCL2, WNT5A, GCH1, SERPINA1, CXCL6, BATF, OLR1, PRR16, S100A12, OSM, COXFA4L3, LYN, PCOLCE2, PRSS27, ENPP3, TRPM2, HSPA6, HPSE, FCGR3A, LRRC25, SLC46A2, VCAN, ADAMTS2, APOA2, MT2A, MYLIP, ABCG1, SPAG1, RNASE2, ST3GAL1, TNFAIP6, CCL20, PLSCR1, TNIP3, MS4A14, CLEC17A, PRG2, SHC4, MARCO, CLEC4D, VSIG4, MXD1, CCL4L1, PDPN, RGPD2, CSF3, CD209, PELI1, CD14, NOD2, CXCL1, S100A9, ADM, CXCL5, NOS3, FPR1, EBI3, SYT1, TMEM176A, BMF, VEPH1, CDKN1C, SYCP1

Column: NIHMS77085-supplement-Table_S4.xlsx-Table_S4A_LPS_induced_genes_GO-Unnamed_13
Caption: were involved in immune response, whereas LPS-delayed genes were generally differentiation associated (Figure 1E; **Table S4**)
Genes (86): AMDHD1, SLC40A1, TAB1, STXBP1, HAGHL, NCKIPSD, PYGO2, VEPH1, TMEM250, CNNM3, C8orf82, PIK3R2, DCXR, ZNF778, FMO4, PLEKHG3, RUNX3, BLNK, LIPH, CALHM2, CCDC167, IRF2BP1, SCRIB, POP7, TMEM150A, FABP5, ZNF219, PARD3, IRX5, ALOX12, CHAC1, RBM4B, HSPB1, ORAI3, CHCHD10, BRF2, PEX14, TMEM63A, SMYD5, FAM78A, FLOT2, PHF23, ZNF768, HDAC11, HHEX, RHOBTB1, PELI3, DYRK2, SPSB2, KCNC4, MMS19, IER5L, H4C2, SLC9A5, TXNIP, PDK4, UCP2, FHL3, GIT1, GPR162, FOXQ1, SHC4, TRMT13, FBXL19, FRAT2, P3H3, FADD, FAM220A, H2AC15, TBKBP1, LHPP, CHI3L1, SDHAF1, HCFC1R1, ELOVL6, FRAT1, ADGRV1, ZNF740, ZNF48, AVEN, LAMB2, KCTD11, HRAS, ULBP3, IGF2BP2, SYNGAP1

Column: NIHMS77085-supplement-Table_S4.xlsx-Table_S4A_LPS_induced_genes_GO-Unnamed_14
Caption: were involved in immune response, whereas LPS-delayed genes were generally differentiation associated (Figure 1E; **Table S4**)
Genes (1472): ZCRB1, RNASE6, CCR2, WAS, SLAMF8, NLRC4, RETSAT, LNPEP, SLC26A6, ZNF768, VPS50, TNFRSF1A, USP30, PLIN2, NLRP12, PIGN, SHISAL2A, CAB39L, CKAP2, HYAL2, TP53I11, ARL6IP5, COA3, RGS19, STK11, ZNF581, CXXC5, CACYBP, SORD, CKLF, PFDN1, NUP210, NDUFB10, TPGS1, BLTP2, DPEP2, TIAM1, BOLA3, NDUFA8, TLR6, ZNF627, FCN1, WDR81, TASL, NDUFAF4, ELOF1, IRF2BP2, GPX7, KCTD17, KHDRBS3, ISCU, POP7, MRPL34, ANTKMT, KLF9, METTL5, PINK1, PDK4, HDDC2, DERA, R3HCC1, MEF2C, ELAC2, AP2S1, ARMC6, BAD, MKKS, PYCARD, SLC71A2, FPR1, VMA22, TMEM59, TTLL12, ATPSCKMT, EFNA4, DENND1B, TMEM70, MRPL16, TRAK2, TTC5, CCPG1, JMJD1C, MAPK14, DPP7, HIRIP3, NUCKS1, CHCHD4, PRPS2, GLRX5, SLC25A43, ANKH, GABARAPL1, UBQLN4, TUBA1A, TSTD1, ARRDC2, S100A8, DENND11, MTX2, STK38L, TMED3, CHSY1, PRMT1, ALDH16A1, TMC6, SSNA1, DPP3, NPL, FABP5, TBXAS1, METTL18, RNASEH2A, NSDHL, DOK2, NUCB1, PGAP3, CEP85, GOT1, TMEM147, SNX24, LILRA2, GDE1, MOGS, REX1BD, ARRB2, HSD17B1, CBR1, ALG12, TEC, AGPAT5, ING4, MTERF3, SIGLEC7, EBP, DEDD2, TLE3, LRFN4, DNAL4, RITA1, NIF3L1, CPNE2, KDELR1, PXN, OTULINL, GPR162, CACUL1, PVR, ANKRD50, CTDSP2, CAPN1, CRYBG3, PLD4, CLMN, MTIF3, TRPS1, CASS4, ALG3, ZNF219, GASK1B, ZBTB48, REEP5, TMEM106B, MIMS2, TGFBR2, COX14, CXorf38, STIMATE, TPRG1, PDE6D, NDUFV1, VEGFA, TRMT1L, LSM6, CYP27A1, NMT1, RPA3, DDRGK1, SIGIRR, CTSK, XRCC1, SNAPC4, LRRC75A, MCUB, TLR1, CCDC107, CXCR4, ATG4A, MBD3, P2RX1, NFU1, SH2B2, ZNF428, CYP1B1, MGME1, SYNGR2, PPIH, MOSPD1, SYNJ1, CKAP5, MTFMT, TNS1, IPMK, CD84, ZNF32, MITF, H4C16, IDE, GLRX, PELI3, COPRS, POLD1, ADCK5, RSBN1L, SLC49A4, TSR3, LPAR6, POLG2, CALM2, VWF, COMMD8, CISD3, ZNF749, ACAD8, PLCB3, RASSF7, NDST1, TSPAN4, ARL4C, IDS, DAW1, ETFB, VAV3, BMPR2, NHERF2, CORO1A, TIPE1, NOMO2, TDP1, EID1, ANKZF1, ZNF224, CFAP298, PPARG, AKAP13, MAN1B1, ZNF616, ADISSP, ZNF879, DGKQ, SPRY2, PPP2R5D, TBKBP1, SLC2A8, AVPI1, DARS2, KNOP1, FAM234A, LSP1, RXRA, INSR, EPB41, FIG4, ZBTB7B, SCD, UROS, BLVRB, EIPR1, HDHD5, CD180, RARG, PTGES2, PARP1, DAB2, CXCL16, USP6NL, ASB13, GPR68, FKBPL, DSN1, CYTH4, PEX11B, BMF, FADD, SLC25A38, CIITA, MON1A, CD37, IL16, GGA2, RASSF2, LDAH, SATB1, RPUSD1, PARG, ALOX5, TMEM51, INVS, TUBG1, PER1, PRADC1, SESN1, ZNF615, RUVBL2, PWWP2B, HRAS, ZNF77, CXXC1, POGLUT1, UAP1L1, SMYD5, RTN1, MAPKAPK3, ARHGAP19, NCK1, PXK, OGG1, THEMIS2, TBL2, SIPA1, RNF168, SLC8B1, SPINT1, ATF5, DUSP28, A1BG, FBXO25, HMGB2, CAMK2D, AKAP11, CTU2, NARS1, C1GALT1C1, SLC2A13, SH3GLB2, AFG2A, ZFAND2B, IQCE, LONRF3, ZNF668, SNX20, PFDN6, EEPD1, TFPT, ATOSA, APOC1, SMIM13, AMPD2, IL21R, ZBTB9, OLR1, FLYWCH2, FUCA2, MTMR11, FLVCR2, SOCS6, HINT3, EVI2B, TXNIP, GIT1, NCLN, BIN1, MARCKSL1, SFXN4, FOSL2, NOP9, FN1, CYBC1, TCEAL4, TMEM150A, NT5DC2, C2CD2, EVI2A, MINDY2, EPRS1, DNAJC13, IDH1, DOCK10, CABIN1, FUCA1, CCDC97, SNRPC, FHOD1, TESC, PIH1D1, MED25, CBX1, LMO2, SDC2, SRD5A3, GHRL, USF1, IFT88, FAM20C, TBC1D10C, CD86, NAB2, ECE2, CYTIP, LONP1, HS2ST1, DEF8, HMOX1, CSRP1, MMP9, NUMA1, NPAT, SNAI3, TMEM109, COMMD9, GSTP1, PHF23, CD52, CSTF2, COMMD3, SETD7, HOMER2, DPH2, MALT1, ZNF516, SERPINE1, MAFB, LZTR1, POLR2I, TIMM21, ARAP3, RNF187, ZDHHC23, MFSD12, RFX2, MRPS35, SURF6, PIAS4, GMPR2, ICMT, C1QA, APEH, IDH2, FPGT, SLC25A20, ANAPC16, SLC25A11, INCENP, RRM1, GNAI2, COLGALT1, IFFO1, MTX1, SLC35A1, NOD2, LRG1, GCDH, HAVCR2, MLEC, TMEM52B, PFKFB2, SLC25A46, THBD, ZDHHC16, GLRX2, SCCPDH, SMC2, KRI1, YPEL3, DGAT2, CNNM3, IFT52, CALCOCO1, SLC35B4, DNASE2, NCS1, MERTK, AIP, ANGEL1, FAM168A, TIGAR, RAB26, OR9A4, C17orf75, FAM78A, HENMT1, CMTM7, STX6, JMY, CEP76, LGALS9, GPN3, MRTFB, CARD9, PROC, MRPS26, EMC10, LINGO3, NRG1, TMEM158, ESYT1, IMPA2, YEATS4, WDR89, PUSL1, LRPAP1, MAN2A2, MGAT4A, TMEM14C, ATG16L2, AP3M2, SLC31A1, AP1S1, C1orf162, TLE5, ZNF511, EPHA1, TMEM176A, RANGRF, CEBPA, GTF3A, KIAA0930, MYC, RUNX3, DCXR, BRMS1L, RRM2B, TULP3, METTL17, ARHGAP25, SMIM15, FAN1, MEN1, ITGAM, NUDCD1, LDHA, IL27RA, PHLDA1, CLN5, CCDC25, NDUFB5, NPRL2, EIF4B, LTBP2, BABAM1, TSPAN17, ZNF25, ZYG11B, DCTN1, FGFRL1, NDUFA2, RRAS, REEP4, SLC37A2, TWF2, JADE1, RASAL1, QSOX1, RAB11FIP4, STK32C, LRRK2, FCGR3A, ARHGEF6, LPCAT4, TSLIG3A, S1PR4, PFKP, WDTC1, ST14, PLBD1, TMTC3, MORN2, TMUB1, ZNF34, RHOBTB2, ANPEP, ZMYND15, CETN3, ZNF646, YIPF2, CCDC43, CIZ1, ZNF174, SPSB2, ABHD14B, PDCD4, ZNF324B, IFI30, SPDYA, TCP11L2, UCK2, FES, PAPSS1, HADHB, CTU1, MXI1, EMP1, SEMA6B, NPHP4, FAHD1, RANBP6, MPV17L2, ABHD2, GLB1, PRPS1, ABHD10, PDCL3, SPRED1, NSMCE4A, MID1IP1, RSPH3, ATP5PF, RTCA, TIMCC, TCEAL9, MR1, BKGD, CHD7, MSRB2, BAIAP2, SPR, CARM1, STRADB, ACTR5, THYN1, TTC7A, RBL2, SLC13A4, PIGQ, ISCA2, RNPEP, ANKMY2, GDAP1, FCGR1A, ABHD3, MPHOSPH10, DGKA, TMEM160, REXO2, ISOC2, XPO7, TYW2, HSPB1, ZNF223, CCDC112, PPME1, SLC12A4, PEBP1, HPSE, S100A2, PITPNM1, JUN, NTAN1, PIK3CG, NUP214, LIMD2, EEF2KMT, STARD7, SLC17A9, TBCB, WDR91, PPIP5K2, CAMK1, STUB1, ECH1, MRPL19, ITGA4, IRF2BP1, MPEG1, MCEMP1, SNTB2, CREB3, NOP56, PDHB, C5AR1, MYO1F, SCAMP3, ZNF653, ATP8B4, HS3ST1, ZNF570, TNFRSF12A, MANEA, ECI2, PLEKHA2, CLEC4A, DPY30, SELL, SIGMAR1, H4C5, ZNF573, CRYL1, MDH1, UBXN2B, UBE2R2, MRPL55, ZNF524, ANXA1, NCKIPSD, UBASH3B, MARS2, HLA-DMB, TARBP2, PKN1, SPTBN1, CD300LB, ORAI3, SIPA1L2, LMBRD1, FRAT2, LMAN2L, CD14, INPP4A, KCNE3, RAD51C, SAMD1, PLOD3, MFN1, RACGAP1, RAP2B, SIVA1, CUTC, FLRT2, SLC22A4, PIK3R2, KCNJ15, LASP1, UNG, PHC2, RPA2, REXO4, RPS6KA1, CKS1B, CD36, PRDM1, HDAC5, KNSTRN, NFXL1, TMEM129, S100A4, RNF5, TSR2, STX10, IARS2, HSD17B11, APMAP, DNMBP, CCDC6, TNNI2, ECI1, SCARB2, CIPC, LRRC4, NUDT5, AKR7A2, IFRD2, DDX23, DAXX, TULP4, RNASE2, ADAM15, CIAO2A, IMP3, REPIN1, HMGA1, LPAR3, ALDH3A2, NFS1, PRNP, CHID1, NHLRC3, STK24, IFT25, YDJC, MAZ, TOR2A, ADO, PPCS, WDR12, FBXL6, RUSC1, INSYN2B, ALAS1, TRAPPC5, RAB40C, MRPS12, DCSTAMP, RFK, CAMKK1, CHLSN, MZT1, CAT, TSPAN3, MBP, WWC3, RPS6KA4, FAM174A, SLC66A3, TPI1, PSTPIP1, INTS9, RFNG, RIOX2, HTRA2, MCM3, TMEM126B, SSBP4, NCDN, NDUFB7, LTA4H, CUEDC2, ANKRD44, TCAIM, NUDT16L1, NDUFS8, UBTD1, CCDC127, NARS2, ARHGAP35, ITGAL, IKBIP, MAP3K2, MYG1, SLC4A7, NAXE, CCDC71L, USP21, PHOSPHO1, PRCP, IQSEC1, ANXA4, NAIP, RNF175, DNMT1, KIF1C, SIL1, SNAPC5, PHPT1, POLR1E, REEP3, EXOSC5, HEATR3, CMKLR1, HEXB, VPS26B, CD9, CORO1B, PCCB, FAM13A, ERP29, ANKMY1, DHRS4, MRAS, BPNT1, EVL, POLRMT, COMT, LSM2, ME1, PCMTD2, RMDN3, MRPL4, UPF3B, SLC35E4, MS4A4A, GSTZ1, PPM1F, PAK1, WDR46, G6PD, CATSPER1, COPG2, ARHGEF40, CASP2, RAP2A, THOP1, AGPAT2, IRGQ, GLUL, XYLT1, TAF5, COQ8A, RELT, RFXANK, HAUS8, SH3TC1, ERMP1, CNBD1, CDC40, TMEM101, ORAI2, CDCA4, EPHB2, CNPY3, ACADVL, ZNF473, VAMP5, MTNAP1, SYNE3, CPPED1, SLC9D1, TRAP1, EZR, FRAT1, ABI3, OSGEP, RPE, CALHM2, GDPGP1, NOP2, ACADS, MICB, PUS7L, CCNG2, ZMIZ1, PARVG, HK3, SH3RF1, ACBD5, SCRN3, ALDH18A1, CCP110, WDR36, CEP290, LOXL3, APH1B, NUDT1, ZNF584, BORCS6, KLHDC3, HTRA1, PPP1R7, TMEM256, PPM1M, MPG, CD300A, AUH, GPR183, NSL1, LYZ, CLCN5, MBOAT7, RIN1, CHST11, IFT27, GPR160, OSBPL5, TMEM250, ENOX2, CEBPD, FOS, IL1R2, TK2, BPGM, TMEM86A, DOK1, ATOSB, TCEAL3, GRK2, TMEM141, RSAD1, PEX2, PET117, EMP3, COA7, WASHC2A, LIMS3, GAB3, ZNF600, GFOD2, C2orf76, KIAA0513, ALDH2, FN3KRP, TMEM94, LTB4R, NCEH1, STX18, GART, SNX2, CD300E, AP5M1, CAMSAP2, CDK19, DTX4, PRMT9, LMTK1, LAT2, CD101, MFNG, HHEX, TNFRSF10A, KLF11, DNAJC19, TGFBI, TOMM40L, FUOM, LFNG, ME3, IL13RA1, PRMT5, ZDHHC7, SKIC3, TCTN3, CD300LF, TMEM176B, TMEM63A, UBAC1, DRAP1, ATP6V1A, BTRC, MRPL40, TIPE2, CISD2, RNF20, TMEM218, RPP40, SLC22A5, MRPL17, ZDHHC12, NDUFB3, KCTD11, EBAG9, RNF135, MRM2, PFKFB4, TEKTIP1, HCFC1R1, THUMPD2, BLOC1S1, CDC25B, IER5L, RRP12, FBXO38, CCDC28A, ZNF57, SH3PXD2B, DDX31, CSF1R, SMARCA2, HBEGF, SNX30, DOLPP1, SDHAF1, RASSF1, DNASE1L1, GBA1, RGS13, DPAGT1, TMED8, RBFA, NME3, POLR2H, ENC1, ADORA3, L3MBTL3, IRF3, CNDP2, EDNRB, TAB1, ARL3, DCTPP1, PIGC, MAP3K14, TBCE, PPP5C, DRAM2, SAP30, VAMP8, NISCH, MSR1, LRRC25, GSN, CASD1, PCNA, TRUB2, NR2C2AP, SEC22C, STX7, RMND5A, ZMYND19, RDH14, POLR3H, KIF13A, GOLM2, TMEM102, MOB3A, NAGLU, MRPL54, FGD3, BMI1, RAB5IF, TNFSF13, SLC25A14, HLCS, PJA1, NASP, LSM3, ST3GAL5, ACP2, UQCC2, MRE11, C14orf93, ACADM, CTNNAL1, VASH1, RAB34, DDOST, CTSD, JAML, CD300C, S1PR3, CD93, NXT1, GPR65, MED22, GRAMD4, CWF19L2, AIF1, PRMT7, CLPP, DDI2, OXSM, CLPX, GPR18, SASH3, SORL1, MYO9A, RNF166, PFAS, PSMG1, PYGO2, SACK1G, KDM3A, FABP4, NAGA, PLP2, RBBP9, SNRNP25, ITGAE, SECTM1, NIBAN2, GREM1, PEX19, ANP32A, APOE, VEGFB, MAP3K3, FECH, LMNA, STX1A, HAGH, ADAM9, SPOPL, UFSP2, ZNF649, SLC16A3, PRDX3, SLC67A2, COTL1, TTC1, HACL2, UROD, MEA1, LACTB2, INO80E, GGCT, TTC13, MRPS34, MIIP, CEP89, YPEL4, AKNA, PINX1, ZNF740, CTSH, ARHGAP9, RARA, DUSP23, HSD3B7, CELF2, ABHD12, MRPL41, SAMM50, MRPL35, TTC3, TEX264, BSG, TOMM40, SLC12A6, ITGB2, CST3, ZBTB47, FBLN5, GALK1, ACTR6, ZBED5, HMOX2, SCRT2, DMAC1, ZNF692, FOXO4, ZDHHC13, MRPL58, DGCR6L, RBM4B, POLR3GL, TMEM273, KCNK13, DUSP14, FBP1, PHB1, LARS2, ZNF331, NDUFAF1, GCHFR, LAMTOR4, ALG6, IFNGR1, CEP170B, PAGR1, FCGRT, C2CD2L, DLAT, RIPK3, GRK6, PUS7, SNAPC2, C5AR2, CD46, AIRIM, ZFP36L1, GLTPD2, HPS3, APBB3, ERF, EXD2, PNPLA6, RASA3, TRAF3IP3, UBTF, SPATA2L, ATP5F1A, NDUFB8, MOCS2, DTYMK, ITGB7, IL36R, OTUD6B, SLC27A3, CISD1, ZBED11, PDZD11, GTPBP6, DYRK2, GLT8D1, MRPS23, LAMTOR2, JAKMIP2, RWDD4, ZBTB1, PTDSS2, LAGE3, USP5, MCRIP2, ARV1, ZNF184, PDCD11, H2AC21, ENKD1, CCR1, MAF, TEX2, ECHS1, SH2D3C, VCAN, PRDX5, MPC1, YAE1, MCM5, CDC42EP4, CRELD1, AGO1, CDK9, NLRP1, ZEB2, TMEM192, TGFBRAP1, DYNLT5, GFUS, RCBTB2, VDR, PROCR, SUCLA2, DHRS9, RRP9, ANKRD13D, AVEN, CCDC61, VRK2, TRUB1, TM6SF1, DEXI, ZNF420, SLC23A2, FHL3, TUBA1B, COA4, AHCY, BAZ1B, EEIG2, FPR3, FAHD2A, CHCHD10, FDX2, EXT2, ELMO2, SMAD3, SLC25A19, NUDT14, ACAA2, SMAP2, TGFA, MRPL11, ACP5, GPI, COL7A1, PTGFRN, IGFLR1, CBLB, USP3, HSDL2, UBL7, RBPJ, ZDHHC24, STAB1, VPS45, LDB1, SCPEP1, BRCC3, HAL, PLB1, SUMF2, SARNP, SYNJ2BP, HK1, PMVK, ALKBH4, JDP2, MAPK8IP3, GRN, H2AC15, LSM4, RBM45, ABCB10, STARD5, GNB1L, PTER, ZNF366, TRAPPC2L, RCN2, OGFOD3, RAP1GDS1, MRPL1, MIS18BP1, PTPRO, SQLE, HOMER3, PTPRE, GZF1, LZTS2, CYP2R1, TMEM170B, RRS1, TAPBPL, SARAF, FKBP4, NUP85, BAK1, RPS27L, PNPO, STXBP1, SELENOW, ITPA, ADAP2, MAP4K3, MFSD6, FBXL19, ABCD3, ACSS2, CDIPT, SNAPC3, RRP1B, RNF130, DDAH2, ZNF383, ULK3, ULK1, RGCC, MRFAP1L1, ABCB4, CNOT12, PHLDB3, RPS6KA5, NAAA, LYL1, THAP11, C19orf12, TOM1L2, FLNB, MACROD1, TSPO, LY86, ARHGAP30, TRABD, METTL26, UNC119B, KCNAB2, NCKAP1L, ZNF790, COX5B, RAI14, TLE4, CPAP, GAPT, COQ9, SSH3, NUDT16, RGS12, MTCH2, PGM2, AKAP1, HEATR5A, AHCYL2, EGR2, RASAL2, NTPCR, RASAL3, LIMK1, GPRIN3, INPP5D, NDUFB6, CTSB, SEC14L2, ZNF324, VSIG4, ANKS1A, ARHGAP18, ZDHHC9, CPOX, GPR35, FAM162A, DRC4, PRKDC, PACS2, ARHGAP45, EIF2B3, CPSF1, CAVIN1, ATM, PDGFRB, NECAB3, VMO1, PPT1, GGACT, H1-4, ATP5MC3, ELP1, CMTM1, HAUS2, CDPF1, NRROS, SAE1, DUSP6, APEX1, C3AR1, SLC27A4, COG6

Column: NIHMS77085-supplement-Table_S4.xlsx-Table_S4A_LPS_induced_genes_GO-Unnamed_15
Caption: were involved in immune response, whereas LPS-delayed genes were generally differentiation associated (Figure 1E; **Table S4**)
Genes (501): GPAT2, ABHD10, ME1, LRPPRC, INSR, NHSL2, CPVL, PROC, CDK6, LAMB2, CHCHD10, TNFSF10, FZD2, TRERF1, H1-3, EHMT2, CD109, CNNM2, XYLT1, APOBEC3C, HFE, TBKBP1, CD300LB, CPNE6, FILIP1L, TECR, CLN6, TSHZ1, C5, PARVG, LOXL3, CXCR4, EVL, LST1, MYOZ1, RAB11FIP4, SMAP2, MAN2A2, PABPC1, FCN1, DCTPP1, NRG1, PFKFB2, FAM53B, ITPKB, ST3GAL5, DNASE2, GPR34, LMF1, UACA, RNASE6, MUSTN1, TMEM91, APOC1, NIPAL2, HLA-DPB1, ALAD, HSPB1, CD74, DPEP2, MFNG, NR1D2, DMAC1, TRAPPC6A, NME8, RGS2, TLDC2, CRABP2, RASAL1, ABCC5, CTSF, ABHD14B, GASK1B, FADS2, CDCA7L, ZNF219, WLS, VEGFB, HGF, TNFRSF21, FN1, APEX1, OSGEPL1, JUP, TLR4, DCXR, CSF3R, FBP1, KICS2, TMT1A, TNFSF13B, ACP6, BCKDHB, NUP210, TBX21, ITGAE, G6PD, NLRP1, ADISSP, PAQR8, GAS2L3, PLBD1, ABI3, WDR81, RNF125, CALHM2, ITGB5, TOP1MT, OSBPL5, OTULINL, PDK4, BLVRB, ACSS1, ASGR2, MGST2, IL36R, A2M, GDAP1, VSIG4, CPED1, NARS2, NPM3, CMSS1, CHN2, MIF4GD, TTYH2, RPL18A, REEP4, DHCR24, ANO8, RWDD2B, SMC2, KCNJ1, PLOD1, HIRIP3, SPRY2, SORL1, GUSB, ITGB2, SEMA3G, VAMP8, TMC8, IER5L, PCOLCE2, MPEG1, FGD6, RTN1, STMN1, IQGAP2, TEC, THUMPD2, RCBTB2, CAPZB, SAMD1, ITGB7, ITGA4, NDC1, DCSTAMP, CAMK1, WDR91, TLN2, CLEC12A, LYZ, CLYBL, C1orf54, SLC6A12, EPAS1, PLCB2, STARD13, ANG, PDE3B, OAS1, CORIN, PC, CFD, LGALS9, KLF11, ADAM15, EPM2A, GPD1L, PPM1H, CARD9, SLC12A7, SLC23A2, OPRL1, PHOSPHO1, CD72, EIF4EBP1, SAMHD1, AGPAT5, AFF1, MEF2C, RPS6KA5, FARSB, VARS1, TMPRSS13, DUT, MIS18BP1, EPHB6, DYRK2, LSP1, GPNMB, ZMYND15, TMEM201, HLA-DMA, MRTFB, PTPRO, TSPAN32, NFXL1, SPINT1, TKTL1, ZNF395, ITPR1, MTAP, FAM13A, MITF, CENPV, LZTS2, CLEC12B, ASB13, EPS8, GPR141, TRUB1, GSTM4, VMO1, WIPF1, JMY, SHB, IRAG2, S100A4, CTNNAL1, PRKX, TARBP2, TGFBI, PPT1, TMEM192, FUCA1, PLD3, C1QC, TBC1D10C, PLB1, TCF4, STAC3, GIMAP8, COQ8A, SLC39A10, TMC6, CD9, CD101, DDB2, TIE1, CAMK2D, CD302, RPS6KA2, DPY19L4, BRI3BP, RNF166, SLC17A9, TNNI2, SLC27A1, PLCL1, INPP5D, ICAM3, NCOA7, IFI44L, TCEAL1, SMYD5, GPC4, GMDS, ACSF2, NDUFAF4, FAM78A, C5AR2, JAML, GCHFR, KCNH3, ALG8, CCND2, HVCN1, TPCN1, THRA, ZNF366, CLEC7A, NUAK2, CD52, HEXD, GGCT, GSN, TMEM86A, ACP3, KAT2A, PLCB1, DRC10, PDCD4, MBOAT1, CRTAP, GIMAP4, AGO1, RPS2, ICAM5, FPR3, ARMC9, ATF3, SLC37A2, AVPI1, ARHGAP6, TMEM117, CST3, SLC46A3, IL1R2, BMF, GAPT, HLA-DPA1, NTHL1, MAF, ITIH4, HMGN3, SESN1, FABP5, LY86, ALG3, CCDC85B, DTX1, ITGA6, LPL, ZNF467, EEF2K, CLEC2B, SCARB1, ZHX3, PHLDA3, BLNK, PLEKHG3, DEF6, GIMAP1, HLA-DMB, TLR5, ITGA11, ATP1B1, FUOM, MXI1, ROBO3, GPR161, GCLC, FLRT2, TMEM144, EXOSC5, SATB1, PGAP1, NCKIPSD, IL18BP, SORD, SLC46A2, TENT5A, CD180, TRIM14, CAT, ATP6V0E2, DOK2, PRCP, ADAM28, SLCO2B1, CLDN7, LPAR6, SRD5A3, YPEL4, ATG4C, APOE, SLC66A3, IGFLR1, ASPHD1, SDHAF3, NLRX1, PMFBP1, IFITM2, PMVK, TTC28, SLC7A8, ACP5, SLC46A1, MARF1, NECAB3, BLTP3A, FAM162A, S100Z, GPRIN3, HLA-DRB1, PRMT6, CEBPA, VWF, SRPRB, HAL, CD84, FBN2, LIPA, MTHFD1, ARL4C, CIITA, KHK, CDC25B, CLEC11A, C2CD2, APOO, LGMN, ALDH1A1, QDPR, PDGFC, TCAF1, MSR1, FABP4, ABCC3, SLC22A5, PFAS, BAIAP2, FOXO1, TPM2, MACROD1, NRROS, PRPS2, NUDT16, FABP3, ATP10A, ADGRD1, FBL, SYNGR1, HLA-DRA, MARVELD1, FZD1, RAB42, THEM6, TIAM1, SLC19A1, VAMP5, DGLUCY, SNAI3, CTDSPL, AMACR, SORT1, FAM20C, TIMELESS, PADI2, ABCA6, AGL, STAB1, H4C5, FBXO32, MRPL4, ALDH3A2, UNC5CL, DHRS9, SLC33A2, ISOC2, DZIP1L, IGF2BP2, ADA2, GNGT2, THBS3, DTX4, TARBP1, POLD1, FCHSD2, UBXN11, CD4, QTRT1, ME3, ALDH2, IQSEC2, CCDC88B, GSTK1, RASAL2, TNFSF8, SLC29A3, ANKHD1-EIF4EBP3, NEIL2, ZNF117, EPB41, FRY, TACC3, MRAS, CD1D, PTGFRN, SLC43A1, NFAM1, ASRGL1, GPR162, CHD1L, EVI2B, TLR7, EPHB2, COL8A2, ZC3H12D, SETD7, MBNL2, ZNG1F, GOLPH3L, PWWP2B, TREM2, CD36, HSD3B7, MRTO4, FDXR

Column: NIHMS77085-supplement-Table_S4.xlsx-Table_S4A_LPS_induced_genes_GO-Unnamed_16
Caption: were involved in immune response, whereas LPS-delayed genes were generally differentiation associated (Figure 1E; **Table S4**)
Genes (259): MFSD12, EMILIN1, ZDHHC9, MYOZ1, SPOCD1, MMRN1, GNAI1, COL8A2, ITGAX, SPTBN2, PPP2R3A, ARMC9, SLC7A1, TRPV2, C1orf115, EPS8, LPL, ACAT2, RAB33A, OXER1, FABP3, HIP1R, PLCB2, GALNT12, SLC22A1, TPM2, ITGA3, CTTN, MAP4K3, NIPAL2, F3, CCNE1, ACSBG1, MSMO1, IL12A, GRAP2, STARD4, SLC27A3, RAPGEF3, ST3GAL5, PPP1R16B, NCKAP1, ALCAM, OXTR, CCND1, SLC22A16, MTMR7, CNIH3, NECTIN3, GAL, DOT1L, SERPINE2, PTPN7, HK3, A2M, SH3RF3, TBX21, SPP1, TNFRSF12A, SDC1, ACOT2, LRRC18, FBP1, RBFOX2, TCF7L2, EPB41L1, MTUS1, RARRES1, FLRT2, GPC4, RPS6KA2, MRGPRF, ACOT1, EMP1, ATP6V0D2, DHCR7, COL15A1, MYBPC3, GOLGA7B, ZNF618, RND3, PC, C2CD2, SUCNR1, ZFP30, EML6, TDRD9, TMEM114, SARDH, TMEM117, TGM2, TMEM217, CCL5, IFNLR1, KCNJ1, VCL, CD52, MREG, FCRL6, MEP1A, FAM135B, CAPN15, BMPR1A, LRFN4, MGST1, MSR1, SEMA3G, MCOLN3, HSD11B1, MCCC1, PF4V1, LRP8, ADAM18, IFITM10, NRIP3, CYP51A1, BAALC, ALAS1, SLC48A1, CAPN11, TNFRSF4, CDS1, LIMK1, KCNA10, ATP10A, NFKBID, PRR5L, SLC17A9, HMG20B, SLC26A11, RAPH1, FABP4, COL6A1, MIPEP, KLF8, NINL, PTGER3, KCNJ5, PLB1, EVL, SLC6A12, GPER1, IQGAP3, CLGN, MYO6, BCAR1, TLN2, XDH, FN1, TRIM54, HSD17B12, TMEM91, TTC7B, TRAP1, PAQR5, SMAD3, DDO, CCND3, FBXL6, SPAG5, PHLDA3, SNAI3, TJP1, RGCC, SPTAN1, CDK18, VWF, ADCY3, CHD7, SMIM5, CDH23, RTKN, TMEM53, HSD3B7, SORT1, LTA, KEL, EPHB6, COL24A1, CRABP2, CSF1, NCS1, TRIM58, ACOX2, RHOBTB2, ITPKB, ADORA2B, EPDR1, ATP1B1, APOBEC3F, RGS20, ITGB1BP1, AFAP1L1, GSTM4, PLD4, TMEM158, ALPK3, DCSTAMP, SPRY2, GRB14, TNFRSF9, ALDH5A1, STS, SPSB1, ECM1, PROC, PLCXD1, DHCR24, SYTL1, KCNH3, FAIM, ENAM, SRGAP1, ACOT7, PSAT1, VLDLR, LAYN, EPHB1, SHTN1, ALK, GUCY1A1, COPZ2, SEMA7A, CBS, ME3, ALDH1A2, DHRS11, SCIN, BCL2L11, CYP27B1, CCND2, PPIC, TAL1, EXTL2, SPRED1, ANO5, LRRC28, DHRS9, GDF15, SLC28A3, TRMT11, SLC45A3, UCHL1, TM4SF19, VWA5A, LIPA, CD276, AREG, MATK, TPD52L1, SAMD4A, PTER, COL6A2, ASPHD1, PITPNM2, ACOT4, MME, HAAO, C5orf58
